Paper: PMC4279232
Gene lists read by software from the paper's tables and supplementary files (Rummagene). Names were converted to human gene symbols, whatever the organism studied; row order is not kept.

Column: supp_E14-06-1073v1_CombinedSupMats.pdf-8-IgG
Caption: Supplemental Materials
Genes (5): CCDC93, CCDC22, VPS35L, COMMD1, IKBKG

Column: supp_E14-06-1073v1_CombinedSupMats.pdf-17-Target_protein
Caption: Supplemental Materials
Genes (12): COMMD1, APPL1, GOLGA2, MBP, EEA1, RUFY1, TGOLN2, VPS35L, LAMP1, CCDC93, VPS35, CCDC22
